Paper: PMC9757607
Source: Rummagene, which extracts columns of genes from supplementary tables. Genes are given as human symbols even where the study used another organism, and not in the table's order.

Column: Data_Sheet_2.docx-0-Gene
Caption: kit (Qiagen, #204243) following the manufacturer’s instructions for RT-qPCR. Primer sequences are listed in **Supplementary Methods Table 1**  Click here for additional data file
Genes (6): FOXA2, GAPDH, MAP2, RHOT1, RHOT2, TH
